Source: Rummagene, which extracts columns of genes from supplementary tables. Genes are given as human symbols even where the study used another organism, and not in the table's order.

Genes (571): AAMDC, ABCA6, ABO, ACTB, ACTR2, ADAMTS1, ADK, ADPRM, AGO3, AGPAT5, AHR, AIPL1, AKAP8L, ALDOC, ALX1, ALYREF, AMD1, AMIGO2, ANKLE1, ANKRD1, ANKRD27, ANKRD31, ANKRD49, ANKRD50, APEX1, APP, ARFGAP3, ARGFX, ARL14EP, ARL4D, ARSD, ASPH, ATF1, ATF3, ATG12, ATP5MK, ATP6V1E1, ATXN7L3, AUTS2, BAG3, BAMBI, BBIP1, BBS9, BCAS2, BCL2L12, BCLAF1, BCO2, BCR, BECN2, BLOC1S2, BMP4, BRD8, BRDT, BTG1, BTG3, BZW1, C12orf57, C1QL1, C3, CA5B, CACNG4, CACYBP, CADM1, CAMKK2, CARD11, CARHSP1, CAST, CBLN1, CBX3, CBX4, CCDC126, CCDC174, CCDC70, CCDC78, CCNC, CCNE2, CCNL1, CCS, CD40, CDC20B, CDK20, CDKN2C, CDKN2D, CDKN3, CDV3, CFAP20, CHD2, CHML, CHTOP, CKMT2, CKS2, CLDN6, CLK1, CLNS1A, CLUH, CLUL1, COL1A1, COL5A1, COMMD10, COTL1, COX14, COX6B2, CPNE8, CRABP1, CREBRF, CSKMT, CSNK1A1, CSPG5, CSRNP2, CST3, CSTF2T, CTSV, CXADR, CYB5R1, CYP26A1, CYP2D6, DAB1, DCPH1, DDIT3, DDX21, DDX39A, DDX5, DEFB123, DENND10, DESI2, DHPS, DHX9, DIABLO, DIPK2A, DMRT2, DNAAF3, DNAJC10, DNASE2, DOK5, DPPA2, DRC10, DSEL, DUSP1, DUSP18, DUXA, DYRK3, EAF2, ECE2, EEF2, EFNB2, EIF1AD, EIF3A, EIF3J, EIF5A2, EIF6, ELAVL3, ELL2, ELL3, ELOA, ELP5, EMC6, EMG1, EOMES, ERICH1, ETF1, EVI5, EXOSC1, EZHIP, FAM161B, FAM177A1, FAU, FAXC, FBXL12, FGF18, FHOD1, FIZ1, FKBP1B, FKBP3, FLNA, FMO5, FNBP1, FRAT2, FXYD1, G2E3, GABARAP, GABPA, GADD45A, GART, GBX2, GEMIN2, GLRX2, GNG8, GON7, GPN3, GRIP2, GTF2F1, GTF2H1, GTF3C5, GYS1, H2AC6, H2AZ1, H2BC5, H3C6, HAPSTR1, HAX1, HDAC1, HDAC4, HECTD3, HEXIM1, HIP1, HMG20B, HMGCS2, HNRNPAB, HNRNPDL, HNRNPF, HNRNPH1, HOXD11, HSPA1L, HUWE1, ID1, ID2, IER2, IER3, IER5, IFT20, IL18, IL2RG, ILF2, IMMP2L, IMP4, INAFM1, ING1, IRF3, IRX5, ISCA2, ITGA2B, ITGB3, JMJD6, JRKL, KANSL2, KARS1, KAT8, KATNAL2, KCTD20, KDM5B, KHDC4, KHDRBS2, KIAA1191, KLF10, KLF17, KLF4, KLHL28, KLHL35, KLHL40, KLK5, KPNA4, KPNA6, KRR1, KRT10, LARP4, LBR, LEUTX, LFNG, LHPP, LIMS1, LMO4, LRATD1, LRIF1, LRRC3, LRRC42, LRRC58, LTA4H, LUC7L2, LXN, MAK, MAN2B1, MANF, MAPK1IP1L, MAPK8IP3, MARCHF3, MAT2A, MBD2, MED19, MED26, MED29, MED6, MEIOC, MICU1, MIGA2, MKRN1, MPLKIP, MRI1, MRPL17, MRPS18B, MSL2, MTRF1L, MYB, MYC, MYG1, MYH7, NBAS, NBDY, NDN, NDUFA2, NDUFB2, NECAP1, NFYA, NGDN, NHP2, NIPA2, NIPAL1, NKAPL, NKX6-1, NMT2, NOL11, NOLC1, NOP10, NOP16, NOP58, NOSIP, NPTX2, NRGN, NUDT6, NUDT7, NUP42, NUP50, NVL, NWD2, OSBPL9, OTUD6B, PABPN1, PAF1, PAXBP1, PBDC1, PCBP2, PCBP3, PCDH8, PDCD10, PDCD11, PDE8A, PDGFRA, PDLIM7, PDP2, PFKFB2, PGBD2, PGLYRP2, PGM3, PHF20, PHF23, PHF5A, PIERCE2, PIGZ, PIH1D1, PIP5K1A, PLBD1, PLRG1, PLVAP, PNN, PNRC1, POLD2, POLDIP3, POLR1C, POLR2K, POLR3E, POLR3F, PPAT, PPFIA3, PPIL3, PPM1K, PPM1N, PPP1R37, PPP2R5A, PRDM14, PRMT5, PRNP, PRPF19, PRPS1, PRR5, PRRC1, PRRG2, PRSS33, PSMA1, PSMA2, PSPC1, PTF1A, PTGFR, PTRH2, PUS10, PYCR2, PYY, RAB11FIP1, RACK1, RBBP6, RBIS, RBM11, RBM14, RBM25, RBM47, RBM7, RBPJ, RCC1, REEP5, RGMB, RHEBL1, RNASEH2C, RND3, RNF138, RNF151, RP9, RPL10A, RPL11, RPL13, RPP25, RPRD1A, RPS11, RPS15A, RPS18, RPS19, RPS25, RPS26, RPS9, RRAS, RSRC2, RTN2, SAC3D1, SAP18, SAXO2, SCAF4, SCNM1, SCO1, SDE2, SDF2, SDS, SEC61G, SELENOK, SELENOS, SERHL2, SERPINB5, SERTAD1, SF3B5, SF3B6, SFPQ, SFSWAP, SGK1, SHD, SHMT1, SIAH1, SINHCAF, SLBP, SLC12A2, SLC17A7, SLC25A25, SLC25A33, SLC27A1, SLC2A1, SLC2A3, SLC31A1, SLC35B3, SLC7A6OS, SLX9, SMAD7, SMAP2, SMC1A, SNAI1, SNAPC1, SNAPC3, SNAPC5, SNRPB, SNRPC, SNURF, SOCS2, SP1, SPAG1, SPDYC, SPTY2D1, SRRT, SRSF1, SRSF2, SRSF3, SRSF6, SRSF7, STAG2, STARD5, STC2, STIL, STK35, SUPT4H1, SVBP, SYF2, SYT11, TAF1D, TAF4B, TAF8, TARS3, TCEAL1, TCF24, TCF3, TET1, TFAM, TFAP2C, TFIP11, TFPT, THAP12, TIMM10B, TINAGL1, TIPE1, TKT, TLK1, TMEM223, TMEM37, TMEM41B, TNPO3, TOMM5, TOP2A, TPRX1, TPRX2, TRA2A, TRA2B, TRDN, TRIM59, TRIP10, TRIR, TRPM6, TSC22D1, TSEN54, TSN, TTC29, TUBA3E, TUBB, TUFT1, TULP4, TWSG1, TXN, TXNDC17, TYW3, UCK2, URGCP, USP26, USP3, USPL1, VBP1, VKORC1, VRK2, WDR55, WDR83, WDR89, WRAP53, WWC1, YOD1, YTHDF2, ZBTB35, ZC3H10, ZC3H18, ZCCHC10, ZFAND2A, ZFP42, ZFR2, ZIM3, ZMAT5, ZNF12, ZNF217, ZNF274, ZNF296, ZNF322, ZNF335, ZNF385D, ZNF394, ZNF407, ZNF41, ZNF511, ZNF608, ZNF622, ZNF646, ZNF654, ZNF668, ZNRD2
Column: 12864_2025_12110_MOESM1_ESM.xlsx-Supplementary_Table_3-Unnamed_14

Genes (54): ACTR2, AGO3, AHR, ANKRD27, ANKRD50, BCR, CA5B, CACNG4, CADM1, CBLN1, CDC20B, CKMT2, CKS2, CLNS1A, CLUL1, CXADR, DIPK2A, DPPA2, DRC10, DUSP1, DUXA, EOMES, EVI5, HOXD11, HSPA1L, ID1, IRX5, KHDRBS2, LEUTX, MYC, OTUD6B, PDE8A, PDGFRA, PHF20, PPP1R37, PSPC1, PYY, SDS, SLC17A7, SLC25A25, SLC35B3, SPAG1, SPDYC, STK35, TCF3, TFAP2C, TFIP11, TINAGL1, TLK1, TRPM6, TTC29, USP3, ZNF12, ZNF217
Column: 12864_2025_12110_MOESM1_ESM.xlsx-Supplementary_Table_5-Unnamed_1

Paper: PMC12522504
